Source: Rummagene, which extracts columns of genes from supplementary tables. Genes are given as human symbols even where the study used another organism, and not in the table's order.

Genes (9): ANGPTL3, CACYBP, DKK1, HSPA6, NOS2, NR2F2, OSM, S100A12, STC2
Column: 12885_2021_Article_7813.nxml--id
Caption: with nine prognostic IRGs based on the results of multivariate Cox regression analysis (Table **1**)  The immune-based prognostic index model of ECHSPA6S100A12CACYBPNOS2DKK1OSMSTC2ANGPTL3NR2F2

Paper: PMC7860013
